Paper: PMC5592872
Gene lists read by software from the paper's tables and supplementary files (Rummagene). Names were converted to human gene symbols, whatever the organism studied; row order is not kept.

Column: ijo-51-04-1115.nxml--Putative_target
Caption: that were predicted in all databases and with PicTar score >2.40 are listed in **Table I**  Putative target genes of miR-144-3p predicted by TargetScan, Miranda and PicTar with PicTar score >2.40ACBD3ATP2B1USP38ANKRD17ATP2B2ZFXGSPT1SEMA6AKCNH7LHX2CAV2TFAP4CDH2PPFIA1MYBSLITRK4GDF10PAX3STAT6MITFMYO1EVKORC1L1PABPN1ZDHHC17PTHLHCCNKITSN2CPEB1PPP2R2ANID2EMP1DUSP1BTBD3MBNL2CDH5
Genes (38): ABCA1 ADAMTSL3 AEBP2 APP APPBP2 ARID1A ATP1B1 ATP5MC2 BICRA BRPF1 CCNT2 DCBLD2 DLG5 ELL2 FBN2 FLRT3 HDGFL3 KIF2A MAP3K4 MARK1 MBNL1 MEIS2 MSI1 MYCN NFE2L2 PDE4A PURA QKI RARB RIN2 RNF111 SLC12A2 SOCS5 SORCS3 SS18 UBE2D1 UBE2D2 ZFHX4

Column: ijo-51-04-1115.nxml--Putative_target_1
Genes (38): ACSL4 AHCY ALS2 ANK2 ARRDC3 BACH2 BCLAF3 BEX3 C6orf62 CDYL CILK1 CPEB2 ESRRG EZH2 FBXO32 GOLGA4 HAT1 HSF2 IDH2 PDE4D PDE7B PHF3 RBM12 SEMA6D SENP7 SHANK2 ST18 STAG1 STARD8 STC1 STRN3 SUCLA2 TJP1 TRIO USP47 VLDLR WTAP ZNF638

Column: ijo-51-04-1115.nxml--Putative_target_2
Genes (35): ACBD3 ANKRD17 ATP2B1 ATP2B2 BTBD3 CAV2 CCNK CDH2 CDH5 CPEB1 DUSP1 EMP1 GDF10 GSPT1 ITSN2 KCNH7 LHX2 MBNL2 MITF MYB MYO1E NID2 PABPN1 PAX3 PPFIA1 PPP2R2A PTHLH SEMA6A SLITRK4 STAT6 TFAP4 USP38 VKORC1L1 ZDHHC17 ZFX
